Paper: PMC3319351
Gene lists read by software from the paper's tables and supplementary files (Rummagene). Names were converted to human gene symbols, whatever the organism studied; row order is not kept.

Column: v1.xml-Table_2-Unnamed_0
Genes (17): ABCA1, ABCG1, APOB, CETP, GALNT2, LCAT, LIPC, LIPG, LPL, LRP2, NFKB1, PCSK5, PCSK6, PLTP, PPARD, SCARB1, SOAT1
